Paper: PMC7131892 (part 130 of 222)
Gene lists read by software from the paper's tables and supplementary files (Rummagene). Names were converted to human gene symbols, whatever the organism studied; row order is not kept.

Column: NIHMS1554664-supplement-Sup_DataSet_4.xlsx-GO_AD_AB-Unnamed_28
Genes (168): AARS1, ACTR2, ACTR3, ADSS1, AFTPH, AKR1C3, AKR1C4, ALKBH1, AMH, AP1M2, ATP8B4, BAG5, BAX, BOLL, CACNG5, CAMSAP3, CAPZB, CASP8, CATSPER3, CBX3, CCNB1, CCNB1IP1, CCR2, CD2AP, CDK5RAP1, CDKN1A, CDO1, CENPT, CHMP1A, CHMP2B, CLEC16A, CLEC5A, CLIP2, CLTCL1, CLU, CNOT1, COL19A1, CRTC3, CRYAB, CSK, DAGLB, DBF4B, DBH, DERL2, DGCR8, DHCR24, DLG1, DNAJC5, DOCK4, DRD4, EED, EEF2, EFNA4-EFNA3, ENO1, ERO1B, EXOC2, EZH2, FGF10, FGFR3, FUS, FZD3, GALR2, GCNT1, GDI2, GNAI1, GRIN1, GRIN2D, GTF2B, HDAC4, HHEX, HIF1A, HMGA2, HMGB1, HOMER1, IFNW1, INF2, IRF1, ITGB3, KCNA5, KCNAB2, KCNMB4, KIF1A, KIF3B, LIMK1, LRRK2, MAP3K11, MARK2, MDH1B, MFN1, MRI1, MTARC2, MTRR, MUL1, MYPN, NDC1, NDUFS7, NEK8, NEURL1, NKX2-1, NKX6-1, NR1H3, NTN4, NUCB2, NUP43, NUP98, OSR1, PARK7, PARP9, PCTP, PDCD11, PDCD7, PICK1, PPARGC1A, PROX1, PSMC3, PTPN6, PTPRS, RAB10, RAB21, RBBP5, RBM22, RBX1, RNF125, RPL26, RPS6KA5, RTRAF, RYK, SATB2, SCARA5, SCRIB, SETD1B, SIKE1, SMARCD3, SNX4, SORL1, SOX17, SPPL2A, SPTLC2, SRD5A3, STAP1, SULT2A1, SUN1, SUZ12, SYK, SYMPK, TAGLN3, TANC1, TAOK2, TBC1D10A, TBX20, TGFB1, THOC1, THRAP3, TMEM106B, TNFAIP3, TPCN2, TPRN, TRAF3, TRPM2, UQCRQ, USP3, VEGFA, VPS4A, WBP2, WHAMM, WIPI2, WNT2, WNT5A

Column: NIHMS1554664-supplement-Sup_DataSet_4.xlsx-GO_AD_AB-Unnamed_29
Genes (166): ACACB, ACD, ADGRE2, ADH5, AGT, AHCY, APH1B, APOE, ARL8B, AUNIP, B4GALNT3, B4GALT2, BBS2, BMERB1, BRMS1L, CACNA1D, CACNB2, CACNG4, CACNG7, CAMK2A, CAPN3, CAPZB, CASP3, CAV2, CCNH, CDK5R1, CIITA, CLP1, CNN1, COPA, COPS3, CPNE6, CSNK2A2, CTNNB1, CXCR4, CYP2W1, DCAF13, DLG4, DNTT, EEF1E1, EP300, ESR1, FANCC, FBXO7, FIS1, FKBP6, FOXO1, FSTL3, FZD2, GAPDH, GNAO1, GNB1, GOLPH3, GOSR2, GPHN, GRHL2, GSS, GTF2H1, H3-3B, HAUS2, HCN3, HIP1R, HNRNPC, HSPA6, IDH1, IL1B, ILF3, INS, IPPK, KANSL1, KIF22, LCP2, LEF1, LEO1, LFNG, LLGL1, LPIN1, MAG, MAGOHB, MAPK1, MAPK3, MAPK7, MAT2B, MDH2, MECR, MESP1, METTL2A, MOCS1, MPHOSPH8, MT3, MYH10, NCAPD3, NCK1, NFKBIA, NHLH2, NKX3-1, NLRC5, NOA1, NOP56, NPRL2, NUFIP1, NUMBL, OGDH, OGFOD1, OR56A4, OSBPL3, PALM, PDLIM4, PEX2, PHF21B, PIAS1, PICALM, PIK3R2, PKD2, PKP2, PLEK, PLPP1, POLB, PPID, PPIE, PPL, PPP1R12A, PPP2R5B, PYCARD, RAB2A, RARA, RIOK3, S100A13, SDHB, SELL, SEMA3C, SEMA4C, SHISA7, SIRT2, SKIC8, SLC25A12, SLC44A3, SLC66A1, SLITRK5, SLMAP, SMARCD3, SNX5, SOX11, SOX4, SPTB, SQSTM1, SSB, SUMO1, TACR2, TERT, TEX14, TGFBR1, TRERF1, UBE3A, UCHL3, USP1, USP8, VANGL2, VTN, WAPL, WNT9B, XRCC6, YAP1, YWHAE, ZBTB16, ZFP36L2

Column: NIHMS1554664-supplement-Sup_DataSet_4.xlsx-GO_AD_AB-Unnamed_30
Genes (163): ACADM, ACOD1, AKAP9, AKR1B10, AMOTL1, AP2S1, APC2, ARFIP2, ARL8B, ATP13A1, AXIN1, BCL2L12, BLM, BMERB1, BMP4, BTRC, CACNB2, CACNG2, CACNG4, CACNG7, CARHSP1, CASP2, CASP6, CASR, CAV1, CBLB, CD34, CDC42, CDK5RAP1, CDS2, CELSR1, CFAP20, CHMP2B, CLTA, CNTFR, COBL, CSNK1A1, CTNNB1, CTSH, CX3CR1, DLG1, DLG4, DMTN, DNM1L, EIF2B4, EME1, ENG, ENO1, EPO, ERCC3, EYA1, FCN1, FGF10, FLCN, GAL, GAMT, GATA3, GBP1, GEMIN2, GID4, GNPTAB, HESX1, HIF1A, HIPK3, HP, IGF2, INAVA, INPP5K, IQCE, ITGB1, JMJD6, KAT6A, KIF11, KIF18A, KIF3A, KITLG, LPCAT1, LRP4, MBD2, MED16, MINK1, MIOX, MKKS, MXD1, NDUFB3, NEBL, NME6, NMUR2, NOL6, NQO1, OCA2, OPA1, OR13F1, OXTR, PAIP2, PARK7, PDILT, PDRG1, PENK, PLA2G10, PPP1R12A, PPP3CA, PRKAA1, PRTN3, RAB10, RAB11FIP3, RAB21, RANBP1, RANGAP1, RAPSN, RERG, RFTN1, RHOA, RIF1, RIOK1, ROBO1, RPA1, RPL18, RPL6, SCAMP3, SCN2A, SCN2B, SCRIB, SDHC, SEC23IP, SH3BP2, SHISA6, SHOX2, SIGLEC9, SIN3B, SIRT6, SLTM, SMAD4, SNX4, SORBS3, SPTBN2, SRI, SRSF9, STAG3, STING1, STK4, STRA6, STXBP3, SULT1E1, TARBP2, TMEM101, TMEM38A, TOM1L1, TOR1B, TRIB3, TRIM32, TRMT6, TSLP, UBE2I, UNC119, VCAN, VTI1B, WDR35, WDR5, WNT11, WNT4, YWHAB, ZFYVE1

Column: NIHMS1554664-supplement-Sup_DataSet_4.xlsx-GO_AD_AB-Unnamed_31
Genes (154): AARS1, ABHD3, ADAM17, ADH4, AFAP1L2, AFG3L2, AGO4, ALDH3B2, AP3B1, APOA4, APOBEC1, APP, ARHGAP21, ARHGEF2, ARHGEF5, ARL3, ARSB, ATG16L1, ATP2A3, ATP2B4, ATP6V1H, AXIN1, BMPR1A, BRD1, CACNG1, CAMK2A, CAPN3, CARMIL2, CATSPER1, CATSPER2, CBFB, CBLC, CDCA8, CDH1, CDK2, CHRNA1, CLU, CMTM6, CNN2, COX7C, CSNK1D, CTNNB1, CTNS, CX3CR1, CXCR4, CXXC1, DCHS1, DENR, DLAT, DLG4, DRD1, EDN1, EDN2, EPHA8, EPS15L1, FBXW7, FGF22, FGF7, FKBP1A, FOXO3, FSCN1, FZD6, GATAD2B, GEMIN2, GFRA4, GHRL, GHSR, GOLPH3L, GRHL2, H2AZ2, HEG1, IFNE, IKBKB, IMPDH2, IRF6, ISCU, ITK, IVL, KCNH1, KIF21B, KIF26B, LAMP3, LARP1, LGMN, LGR6, LILRB2, LIMK1, LRTM2, LTB4R2, MAG, MAP3K7, MAPT, MAVS, MBD2, MDH2, MTG2, MTIF2, MYH7B, NAPB, NDE1, NECTIN2, NEFH, NF1, NOD2, OTP, PAX2, PAX8, PEMT, PLAG1, PLEKHA1, PLK1, PRKN, PTPN11, PYCARD, RAB14, RAB1B, RAB2A, RGS2, RIPK2, RNF138, RNMT, RPS7, RRP1B, SALL1, SCARB1, SCN3A, SCN3B, SDHB, SEMA3E, SEZ6L2, SIRT2, SLC8A3, SPN, SPX, SREBF1, STK11, TAF4, TDP2, TERF2, TGFBR1, TMCO6, TMED2, TOR1A, TP63, TRAF5, TUBA1B, USH1G, USP3, VAC14, VDAC3, WAC, YBX3, YTHDC1, ZFYVE21

Column: NIHMS1554664-supplement-Sup_DataSet_4.xlsx-GO_AD_AB-Unnamed_32
Genes (150): ACTA1, ACTR2, ADNP, AGO1, AICDA, AKR1D1, ALDH2, ANKRD27, AP3B1, ARFRP1, ASPN, ATG13, ATP5F1A, AURKC, BFSP1, BMP7, CACNA1A, CACNB4, CACNG2, CAMK2A, CAPZB, CATSPER2, CBLB, CCAR1, CCDC91, CCR7, CDC5L, CDH2, CDIPT, CDK5R2, CHMP3, CHMP5, CHPT1, CHRNA3, CKS2, CLASP1, COBL, COG6, CPNE6, CSK, CSNK2A2, CYLD, DBH, DCTN6, DERL2, DNM2, DNMT1, DOCK4, DRD2, DYDC2, ECPAS, EIF2B2, EPB41L2, ERP29, FGFR1, FGFRL1, FKBP1A, FURIN, GABRA5, GALNT2, GATA6, GEMIN7, GFI1, GIMAP7, GLUD1, GMFG, GNAT1, GOLPH3, GOPC, GPAT4, H2AZ1, HACD3, HAUS6, HEXB, HIP1, HPX, HUS1, ID4, IDH2, IDH3B, IFNA10, IGF2BP1, IKBKB, IMP3, IMPA1, IQGAP1, IRF1, ITGA1, KIF17, KRAS, MDM2, MECOM, MICAL1, MTFMT, MUL1, MYF6, NDUFB3, NF1, NHERF2, NLE1, NUP107, OASL, PANX1, PAXIP1, PDIA2, PDPN, PEMT, PHF21A, PICALM, PIK3CB, PLCE1, PLXNB2, PPIE, PRDM14, PRKAA2, PTK2B, PTPN11, PTPN22, PUS7, RANGAP1, RET, RHBDL3, RNF139, RNF40, RORA, RPA3, RPS6KA2, SCNN1D, SENP1, SEPHS1, SEPTIN12, SERPINF2, SIRT1, SLC9A1, SLIT3, SOCS3, TCF3, TNC, TNFAIP3, TOR1AIP1, TP53INP1, UBE2V2, UNC13A, UQCR11, USP21, WASHC2A, WNK1, YWHAB, ZFPM1, ZNF451

Column: NIHMS1554664-supplement-Sup_DataSet_4.xlsx-GO_AD_AB-Unnamed_33
Genes (150): ACADS, ACSL3, ALDH5A1, AMPD3, ANGPT4, AP4B1, APOA2, ARHGEF10L, ARRB2, ASCC3, ATP8B4, AUTS2, AVP, AZU1, BAIAP2L2, BIN3, BMAL1, BUD31, C5, CACNA1S, CACTIN, CATSPERD, CBL, CBX5, CDC42, CDK2, CDK5R1, CEP55, CHMP7, CLSTN1, CNN3, CREBRF, CSDC2, CSNK1A1, CTNNA1, DAB1, DLAT, DLG5, DLL1, DNAJA1, DNAJC15, DNAL1, DNPH1, DTL, EDN1, EEA1, EEF2K, EFNA5, ENG, EPB41L3, ESCO2, GAS6, GLI2, GNAS, GREM1, GRID2, GRIK3, GRIN3B, HDAC7, HEXB, HEY2, HNRNPH3, IFITM3, IFNA7, IL2RA, INHBA, IRF5, KCNA5, KCNN2, KDM5A, LGALS1, LILRB2, LTBP4, LYN, MAPK8IP1, MAVS, MEN1, MGARP, MOB1B, MPC1, MRPL28, MYF5, MYOCD, NDUFA5, NEDD4, NEK7, NF1, NF2, NFIB, NKX2-5, NME9, NOS1, NOTCH1, OMA1, OPRD1, OSGEP, P4HB, PARP9, PCM1, PCNA, PLCG2, PLEKHA4, POLD2, PRNP, PSEN1, PSMB6, PSMC6, PTEN, PTGIS, RALB, RBCK1, RBP4, RC3H1, RELB, S1PR1, SCARA3, SCARF1, SCN11A, SH3GLB1, SKAP1, SLC1A5, SNAP25, SNX4, SOD1, SORD, SRPK1, ST6GAL2, STRC, SUMO1, TAB2, TBC1D10A, TBX3, TBX5, THRA, TLE2, TMEM106B, TP63, TRAK2, TRIP13, TRMT1, TUBE1, TUBGCP3, UBE2W, UCHL1, ULK1, UTP11, VEGFA, WBP11, ZEB2, ZMAT2

Column: NIHMS1554664-supplement-Sup_DataSet_4.xlsx-GO_AD_AB-Unnamed_34
Genes (148): ADCYAP1, ADRM1, ANGEL2, AP1M2, APC2, APPL2, ARFGEF2, ATG9B, ATP4A, BAG1, BZW1, CACNA1S, CACNG4, CACNG8, CALHM1, CATSPER1, CAV1, CBX2, CEACAM1, CELF1, CFL1, CLEC4M, CLN5, COBLL1, COX7C, CTNNB1, DAB1, DAZAP2, DGAT2, DNM1L, DSC1, DYDC2, DYNC1LI1, E2F1, EIF2AK2, EIF2D, ELMO2, EPS8, ERBIN, ETV5, FAM20A, FBL, FGF4, GABARAPL1, GALR3, GFI1, GHR, GJA1, GNAO1, GPX1, GRIK2, GTSE1, HAUS1, HAVCR2, HEBP2, HEY2, HIP1, HOMER1, HSP90AB1, HSPA5, IFNA14, IL15RA, IL1B, IL23A, IMPA2, INPP5E, KIF18A, LIMK1, LRRK2, MAP3K13, MAP3K2, ME3, MECOM, METTL2A, MICALL1, MMP19, MRPL44, MYH7, MYL2, NDUFA10, NOG, NOP53, NOTCH3, NT5E, NUDC, NUP43, OAS1, OASL, OGFOD1, OGG1, OPRK1, OSBPL6, PABPN1, PAK4, PARK7, PARP1, PAXX, PBLD, PCYT1A, PDCD10, PICALM, PIK3R2, PKD2, PKP1, PM20D1, PRKACA, PRKCA, PROP1, RAD18, RAD23A, RHOA, RNF4, ROBO2, RPA3, RTCB, SCN9A, SERINC5, SETD1B, SF3A1, SH2D3C, SKOR2, SLC9A1, SOD1, SOX10, SOX11, SRD5A3, SSH3, STN1, STX4, TAB1, TBL3, TBX3, THRB, TLK2, TMEM165, TP53, TRIM44, TRPM4, TYRP1, UBE3A, UFD1, USP21, USP47, USP8, VAX1, VPS45, VPS4B, ZNF335

Column: NIHMS1554664-supplement-Sup_DataSet_4.xlsx-GO_AD_AB-Unnamed_35
Genes (150): ABHD13, ABLIM3, ACAT1, ADD1, ADGRL1, AJUBA, ALKAL2, APTX, ARHGEF1, ASAP2, ATP2B4, AXL, BDNF, BLNK, CACNB4, CACUL1, CATSPER1, CBLL1, CCNB2, CCNK, CDK13, CDS1, CHMP2A, CIRBP, CLU, COBL, COBLL1, COG2, COX4I2, CPB2, CPEB3, CPSF4, CRY2, CSPG4, CYP39A1, DLG5, DNAJB11, DNMT3B, DNTT, DOCK5, DPY30, EFL1, ENSA, ERN1, F2, FGFR3, FLNB, FLRT2, GALC, GLRA1, GNA11, GNAS, GORASP1, GSTP1, HAGH, HAND1, HBEGF, HCN1, HIPK2, HMGA2, HOMER1, IFNA17, IL11RA, INHA, INS, IRX1, ISYNA1, ITPKC, ITPR2, IVD, JAM3, KCNK2, KCTD11, KIF25, KLF2, LATS1, LDLR, LHPP, LMO3, LYN, MACF1, MAPK3, MDM2, MORC1, MTMR2, MTMR4, MYH6, MYH7, NBR1, NCAPD3, NDE1, NDUFA5, NF2, NNT, NOC4L, NOD1, OPA1, PAXX, PDHA2, PELP1, PER2, PIK3R3, PLD1, PNPT1, PPID, PPM1A, PRKN, PRPF19, PRSS53, PTPN6, PTPRS, RAB28, RAB5C, RAPGEF2, RASGEF1B, RC3H1, RGCC, RPA2, S100A8, SAP130, SAV1, SECISBP2, SENP1, SERPINE1, SHANK1, SLIT1, SNRPD3, SREBF1, SRI, SSH1, STARD9, STAT3, STAU1, STUB1, STXBP1, SUZ12, TCN1, TGFB2, TOM1, TOMM22, TOP2A, TPCN1, TRIM37, TRMU, TRNP1, TSG101, TUBA3D, TUBGCP6, UCHL1, WNT5A

Column: NIHMS1554664-supplement-Sup_DataSet_4.xlsx-GO_AD_AB-Unnamed_36
Genes (143): ACTN2, ADD1, ADRA2A, AKAP6, ALKBH1, ANK3, ANKLE1, AP1M1, AP3B1, APOE, ATG7, ATP13A4, BMPR2, CAD, CATSPER4, CAV1, CCDC91, CCL21, CDC42, CDK5R1, CHD1, CHORDC1, CHRM3, CIRSR, CKB, COX4I1, CPEB1, CPEB3, CXADR, CYB5R3, DLG1, DNMT3L, DSP, DSTYK, EGLN1, EIF2B4, ELAVL1, EML2, EPB41L4A, ERC1, ESS2, FABP5, FADD, FBLL1, FBXL2, FKBP5, GHR, GLRA1, GRIA1, GTF2H3, GTSE1, HAVCR2, HEMK1, HMGB1, HTT, ICAM1, IDH2, IFNA4, IKZF1, IL1B, IL22RA1, IL6, INPP5E, IRX2, KASH5, KDM3A, KIF25, LTO1, MAP2K1, MCOLN3, MRPS33, MT3, MTPAP, MYO1B, NBN, NDUFA10, NEURL1, NF1, NFKB2, NFKBIA, NME1, NME7, NR1D2, NRG3, NUP37, PDE4B, PIK3R1, PIP5K1B, PML, PPIF, PTK2B, PTPN4, PYGO2, RAB34, RAB7A, RAD51, RASEF, RAVER2, RBM27, RBPJ, REM1, RFXANK, RIF1, RSAD1, SCN3B, SCN4B, SF3A1, SH2B1, SLITRK1, SMARCD2, SMURF2, SNAPIN, SNX6, SORBS1, SPAG5, ST3GAL6, STK25, STUB1, STX6, SUCLG1, SYCP2L, SYTL2, TARBP2, TCL1B, TEAD4, THRB, TICAM1, TMBIM4, TMEM87A, TP63, TRDMT1, TRMT6, TRPM3, UBAC2, UBN1, UCHL1, USP3, VGF, VTI1B, WNK1, WNT11, WNT5A, YWHAE

Column: NIHMS1554664-supplement-Sup_DataSet_4.xlsx-GO_AD_AB-Unnamed_37
Genes (141): ABTB1, ACKR3, ACTR2, ADAM10, ADAMTS4, ADCY5, AGPAT2, AK3, ALKBH5, AP4B1, APOE, ARPC1B, ASPM, ATG9A, B4GALT1, BECN1, CACNA1E, CAMSAP3, CATSPER2, CAV3, CCND1, CD209, CD40, CHD4, CHMP2B, CLTC, COG3, COX4I2, CYBA, DCLK1, DNAJB2, DSP, EDN1, ELOB, EML2, EPB41, EPB41L2, ERBB3, ERCC3, EXOC6, FAR2, FGFR1, FOXO1, FOXO3, FTSJ3, FUT6, GATA4, GHRL, GNA11, GNRH1, GRHL3, GTPBP1, HBEGF, HIPK3, HNRNPC, HPCA, HSP90AB1, HTR1B, IDH3A, IRAK3, IRGM, LILRB2, LMNA, LYN, MAP2K1, MAP3K8, MARCHF7, MEX3C, MFSD2A, MGST2, MLH1, MPHOSPH8, MPP2, MTF2, NDUFA2, NEFM, NF1, NME2, NOD1, NR2C1, NRP1, NSMCE2, OXTR, P2RX5, PAX2, PDIA3, PHACTR3, PHOX2B, PIAS2, PICALM, PLEKHA1, PLEKHJ1, PLEKHM2, POR, POU1F1, PRORP, PSEN1, PTGR2, PWP2, RAB5B, RAB8B, RACGAP1, RGS2, RLF, RPL31, SCN3A, SCRIB, SEPTIN12, SERPINB3, SINHCAF, SIX2, SLC8A3, SLIT1, SMC6, SNRPD3, SNX2, SNX25, STAC3, STRADA, STXBP2, SYBU, SYMPK, SYNJ1, TAF4, TDRD1, TFIP11, TMEM33, TNNC1, TPO, TRPV5, TSPO, TTN, TUBGCP6, UCHL1, ULK3, USF1, VPS13C, WDR82, WWC2, ZFYVE21, ZNF335

Column: NIHMS1554664-supplement-Sup_DataSet_4.xlsx-GO_AD_AB-Unnamed_38
Genes (133): ABRAXAS2, ACKR2, AKAP5, ANKRD27, ARFRP1, ARPIN, ATG14, BAX, C1QBP, C1QTNF4, C1R, CAMK1, CDK5RAP1, CHRNA10, COX4I1, COX5B, CRKL, CYP7A1, DLG2, DNM2, DRD2, DUS3L, EIF2B2, EPB41L1, FBXL2, FGF20, FKBP1A, FOLR1, FSHB, GAR1, GDI2, GFAP, GMFG, GNAO1, GSTO2, GYS1, H2AZ1, HES5, HSPA8, HSPD1, IDH2, IL10, IL13, ITCH, ITGAX, KARS1, KATNB1, KCNMB4, KIF13A, KIF22, KIT, KLC1, KLHL40, KMT2A, KMT2D, LAMB2, LLGL1, MADD, MCM7, MCOLN1, METRNL, MIEF1, MMS19, MTMR4, MYLK2, NCOR1, NDRG1, NFS1, NTN4, OSGEP, OTOA, PARK7, PARP9, PDHB, PHB1, PHLPP1, PHOSPHO1, PLG, PRKCZ, PRKDC, PROX1, PSEN1, PVR, RAB10, RAB29, RAB35, RAB40C, RAPGEF2, RARB, RASAL1, RASL10A, RCVRN, REST, RIOK3, RNF168, RPAIN, RRP1B, RUSC1, SCN5A, SCNN1G, SEC31A, SELENOS, SEMA4D, SEPTIN4, SERPINF1, SH3GLB1, SIRT1, SLIT1, SLU7, SMAD6, SNF8, SNRPG, SNU13, SPAG5, ST3GAL2, STK11, SUMO1, SUN3, TAB1, TBP, TFIP11, THBS4, THRAP3, TLE2, TP53, TPCN1, TTBK2, TYRO3, UTP14C, VPS33A, VPS36, WAC, ZMYM2

Column: NIHMS1554664-supplement-Sup_DataSet_4.xlsx-GO_AD_AB-Unnamed_39
Genes (129): ACE, ACTR1B, AGT, APOBEC1, APP, ATG14, ATP11B, ATP5PD, B4GALT5, BAALC, BLZF1, BNIP3L, CATSPER4, CD2BP2, CD34, CDKN2A, CENPC, CHMP2A, CHMP4B, CHMP5, CRYAB, CTNNB1, DHX58, DNM2, DNMT3A, DNMT3B, DST, EARS2, EIF3L, EIF4G2, ELOVL1, ELP4, ENO3, EPS8, ERN2, FCRL3, FERMT2, FGFR1, FXYD5, GHRL, GPATCH2, GRIP1, GTF2H1, HIF1A, HSP90AA1, HSP90AB1, HYAL2, IL12B, IL17F, IL17RD, INHBA, KIF1C, KMT5B, LATS1, LCAT, LRRC32, MACROH2A1, MAP2K4, MBIP, MIEF1, MYL9, NDFIP2, NDN, NDUFA2, NDUFB5, NEFH, NRP2, P2RX4, P2RX7, PARP14, PDGFRA, PITX2, PLAA, PLK1, PML, PPIL2, PPOX, PROK2, PSMC3, PTEN, PTPMT1, PUM2, RAB12, RAB15, RAB5B, RAPGEF3, RELN, RERE, RNF169, RNF32, RPA2, RPAIN, SAMM50, SCAMP2, SCARF1, SCN10A, SCN11A, SCN5A, SDHB, SEC24B, SEMA4A, SETD1A, SIDT2, SKI, SLC35D3, SMARCD1, SNAP25, SNX5, SNX8, SORT1, SRPK1, STRA6, STX7, SUCLG2, SUN1, SUPT16H, TBX5, TMEM67, TNNT2, TOP2B, TRAF5, TRPC4, TUBG1, UBA5, WNT7B, WTAP, XPO1, XPO7, ZMAT5

Column: NIHMS1554664-supplement-Sup_DataSet_4.xlsx-GO_AD_AB-Unnamed_40
Genes (129): ACSM2B, ACTR10, ADAMTSL2, ADD1, ADIPOQ, ADK, ADORA1, AMHR2, ATP13A3, ATP2B4, B4GALT3, BBC3, BMP8A, CACNA1E, CAMK1, CBLB, CCNH, CD36, CDC50A, CDIP1, CDKN1B, CHMP1A, CIRBP, CLASP1, CLTC, CLU, CSF1, CTSD, CXXC1, CYLD, DLL1, DOCK3, DYDC1, EEA1, EPHB2, ERC1, ESR1, FKBP1A, GAS6, GPER1, GPLD1, GRAP2, HDAC3, HDAC4, HELLS, HIP1, HMGA2, HSP90AA1, HSP90AB1, HTR2B, IFT27, IFT52, IL1RAP, IL21, ITGA8, JAK1, KCNH4, KCNIP3, KIF13A, KLK1, MAP1S, MAP2K6, MBNL1, MED1, MMP19, MTA2, MTFMT, MVK, MYBBP1A, MYO15A, NAPRT, NCK1, NDC80, NDUFAF1, NECTIN1, NFYC, NLRC5, NOP2, OSMR, OXT, PAX2, PDCD6IP, PDGFA, PGR, PHF5A, PITPNM1, PRDX1, PSMC3, RAB35, RACGAP1, RAPSN, RFWD3, RNF13, SCNN1B, SDHC, SELENON, SLC8A3, SLK, SMAD3, SMAD4, SMC1B, SNAP29, SNAPIN, SNU13, SPTBN4, ST13, STARD10, STAT5B, SUDS3, SULT1B1, TET2, THAP1, TLN1, TMED5, TOM1L1, TPCN1, TRIM32, TRIM37, TRIM8, TRMT2A, TSEN34, UHMK1, USP10, VCAM1, VMP1, VPS33A, WAC, YKT6, ZNF451

Column: NIHMS1554664-supplement-Sup_DataSet_4.xlsx-GO_AD_AB-Unnamed_41
Genes (124): ADGRB3, AGT, AHCYL2, AKR1C3, APLF, APOBEC1, APP, BMP2, BMP7, CATSPER4, CATSPERZ, CCN1, CCNB1, CCT4, CDC14A, CDC5L, CDCA8, CENPA, CEP44, CLIP1, CLN5, CLTC, CSDC2, CSF1, CTNNB1, CYB5B, CYLD, DLL1, EDNRB, EIF5, ERBIN, ESCO2, FAHD1, FGFR1, FKBP3, GFRA1, GNAI1, GOSR2, GUCY1A1, H3-4, HACD3, HCRT, HPGD, ICAM1, INHA, IRF8, ITGB5, KIF18A, KIF3C, KLHL22, LBR, MAP3K7, MCOLN1, MDM2, MEF2A, MEN1, MS4A3, MVB12A, MVK, MYH7, NDST1, NDUFA9, NEXN, NOP53, NR5A1, NUP98, OTUB1, PAXIP1, PCNT, PCSK5, PDCL3, PIK3CA, PITPNA, PLA2R1, PLEKHG2, PLK1, PLXNA4, POP1, PPARD, PRDX6, PRRT2, PTK2B, PTPN6, RALB, REEP3, RELN, RGS1, RHOA, RNF4, RPA1, RPL3, SAP18, SCN9A, SEMA5A, SETMAR, SH3BP1, SMARCB1, SNW1, SNX5, SORL1, SP1, SPARC, SPHK2, SSH1, ST13, STK11, STK38, SUPV3L1, TANC1, TGFB2, TNKS, TNNC2, TNPO1, TP53BP1, TP73, TRPM1, TUBB2A, UBE2I, UCHL1, VAMP4, VPS4A, WT1, XCL1, ZFYVE1

Column: NIHMS1554664-supplement-Sup_DataSet_4.xlsx-GO_AD_AB-Unnamed_42
Genes (123): ABL1, ABRAXAS2, ACAT1, ADH7, AFG1L, ALDOA, AP3B1, AP3S2, ARHGAP5, ARHGEF2, ARL3, ARRB1, ARSB, ATL2, AURKB, BMAL1, BMF, CA3, CASP8, CBFB, CDC42, CHPT1, CHRM1, CILK1, CLTA, COL4A4, CPLX2, CTDSPL2, CXCR4, DEDD2, DERL3, DHTKD1, DHX36, DLL4, DLST, DMPK, DNAJA1, DYDC1, DYNC1LI2, EXOC1, GABRP, GHR, GJC3, GMPS, GNRH1, GOLPH3L, GOSR1, GPC1, GRIK1, HES5, HID1, HR, IFNAR2, IL10, IL5RA, ITGA2, ITGB3, KIF22, LMO4, MAP1A, MAPKAPK3, MAPRE3, MAVS, MIDEAS, MINK1, MYH10, MYLK2, NAALADL1, NCOA1, NFASC, NSMCE2, ONECUT2, P2RX4, P2RX5, PNN, PRKCB, PRKCZ, PRKN, PRMT5, PRPF8, PSMC1, PSMC6, PTN, PYCARD, RAB10, RAB11A, RAP1GDS1, REXO2, RFX3, RPL6, RTN4, SARS2, SCN8A, SCYL1, SETD1A, SETMAR, SGCB, SLC1A4, SMARCB1, SMUG1, SNRPD3, SNX6, SORL1, SOS1, SRD5A1, STAT3, STRA6, TBP, TDP2, TFAP4, THG1L, TLR3, TP53TG5, TRIM13, TRIOBP, TRPM7, TUBB2B, UCHL1, UQCRC2, USF1, VGF, WNT5A, XCL1

Column: NIHMS1554664-supplement-Sup_DataSet_4.xlsx-GO_AD_AB-Unnamed_43
Genes (121): ACACB, ACTR2, AKAP5, AKT1, AP1AR, APPL1, ARG2, ARL1, BEND3, BRD8, BUB3, CACNA1E, CAT, CCM2L, CDK9, CLDN19, CLSTN1, CLU, COX5B, CSGALNACT2, CTCFL, CTSA, CYP19A1, DCTN3, DLG5, DPYSL3, DYRK3, ECT2, EDEM2, EGFR, EHD4, ENTR1, ERN1, ESCO2, ESR1, FCER1G, FGFR3, FMN1, FXYD5, GDAP1, GK2, GPER1, HYAL2, ICAM1, IDH2, IFIH1, IFNGR2, IRF7, ITGA8, KBTBD4, KCNB1, KLC1, LARS1, LGALS1, LPCAT3, MCOLN1, MLPH, MOCS2, MSH6, MYBPC3, MYORG, NDC80, NDEL1, NDUFB10, NFE2L2, NRN1, NSUN4, PDCD10, PFDN4, PGR, PICK1, PLPP1, PRPF6, RAB29, RAPGEF4, RGS17, RGS3, RIPK2, RITA1, RNF31, SAMD15, SCN4B, SEPTIN1, SF3A1, SHANK1, SKA2, SLA2, SLIT2, SMC6, SNAP25, SORBS1, SPAG8, SRP54, STAT3, STK11, STRBP, TAF4, TBL2, TCF3, TFIP11, TGFB3, TLR2, TM7SF2, TMEM38B, TNNT1, TP53INP1, TRIM46, TRMT1, TRPC6, TSPO, TUBGCP4, UBE2V2, USP50, VDAC1, VPS29, VPS54, WDR4, WDR47, XBP1, XCL2, ZMPSTE24

Column: NIHMS1554664-supplement-Sup_DataSet_4.xlsx-GO_AD_AB-Unnamed_44
Genes (117): ACAD8, ACTR2, APOBEC3H, APP, ARHGAP42, BCAS2, BNIP3L, CA9, CAMK2G, CCR7, CCZ1, CD300LF, CDC14B, CIT, CLDN3, CMTR2, CRNKL1, CSNK2A1, CYP26A1, DAAM1, DDX21, DMTN, DPYSL2, DRD4, EGFR, EZR, FAP, FARSB, FBXO22, FCRL6, FOXD1, FSHB, GCHFR, GNAI3, GOT1, GRIK3, HDAC4, HEY2, IK, IKBKB, IL6R, IRAK3, ITGA2, ITGAV, JAG1, JAK2, JMJD1C, KCNK16, KIF13A, LHCGR, MARCHF1, MAVS, MCCC1, MEF2C, MOB1A, MRPS31, MTRR, MYO9B, NCK1, NDUFB5, NDUFS3, NOTCH1, NSG2, NUMB, OGDHL, PIK3CG, PIKFYVE, PIN1, PLK1, POP4, PRMT5, PSMC3, PTGDR, PURA, RB1, RCC1, RGS14, RHOA, SCAMP2, SCLT1, SCN5A, SDHC, SENP3, SEPHS1, SERINC1, SETD3, SH3GLB1, SHARPIN, SLC2A1, SLFN11, SNW1, SORT1, SULT1A1, TAF6L, TDG, TERT, TF, TFIP11, TLK2, TMEM170A, TMEM87A, TNFAIP3, TNFSF18, TP53, TRADD, TRAF3, TRAK2, TRIB2, TRMT1L, TUBB1, TUT7, USP25, USP47, USP50, WNT5A, ZNF205, ZW10

Column: NIHMS1554664-supplement-Sup_DataSet_4.xlsx-GO_AD_AB-Unnamed_45
Genes (116): AHCYL1, AKR1B1, AKR1C2, AP1S3, AP4B1, APOBEC2, APOE, ATP11A, ATXN1, AXIN1, CANX, CARTPT, CASP4, CAV1, CAV3, CBFB, CBLC, CCR5, CGAS, CHMP3, CHMP4B, CHRM1, CLVS2, CREM, CRKL, CSF1R, CTSW, CUL2, CYP1B1, DDX41, DHX35, DMPK, DOCK5, DPY30, DUS4L, EEF1D, EGLN1, EIF4EBP2, FCER1G, FCGR1A, FGF10, FRMD6, FUT3, GCAT, GEMIN7, GHDC, GIPC1, GOLPH3L, GRIK2, GSTP1, H2AX, HAUS2, HOOK1, HSPH1, IDH1, IKZF1, INSM1, JAK2, KCNK6, LEPROTL1, LRPPRC, MAPK15, MEF2A, MISP, MMP2, MT3, MTERF4, MTG2, NAGK, NDUFAF1, NLRC4, OBSL1, PDCD6IP, PDE4B, PDGFRA, PIBF1, PLK1, POLR3G, PPARD, PRDX1, PRKACA, PRKAR2A, PTGS1, RB1, RRAGC, RTN4, SAV1, SBF1, SCN10A, SDHD, SFTPA1, SHOX2, SIRT4, SIX4, SLC10A1, SLC24A4, SLC3A2, SMAD7, SMOX, SNAP23, SNCA, SRSF5, STAT3, SULT1A2, SUMO1, TAL1, TAOK2, TNFRSF13C, TNS1, UBE2G1, UGGT2, USP16, USP47, VCPKMT, WDR5, ZBTB17

Column: NIHMS1554664-supplement-Sup_DataSet_4.xlsx-GO_AD_AB-Unnamed_46
Genes (116): ABL1, ACOXL, ADRB2, AKR1B10, APOBEC3A, ARHGEF2, AURKA, BBC3, BMP7, BMPR1B, BTBD3, CACNA1A, CACNA1H, CDC42, CEP97, CHMP4B, CPNE1, CST3, CTSD, CYP26A1, DDX17, DHX36, DNAJA3, DNM1L, DRD2, EEF1A2, EIF5, EPHA1, ESR1, EXOC3, FGF1, GARS1, GBP5, GLRX3, GOLGA4, GRIK2, GSPT1, HCN2, HTR7, HUS1B, IL13, IL23R, ING2, INO80B, IRF1, ITGAM, KCTD13, KIF11, KIF21A, KLHL17, LAMTOR2, LAPTM4A, LILRB2, MAPDA, MAPT, MGST2, MIB1, NDEL1, NDUFA9, NDUFS6, NUP153, OPRD1, P2RX7, PAK4, PANK1, PDGFB, PDS5B, PICK1, PLEKHJ1, PMEPA1, PML, POFUT3, PPARGC1A, PRSS36, PTK2B, RAB29, RBBP4, RELB, RERE, RPA2, SENP1, SERPINE2, SH2D5, SIRT1, SIRT2, SLC25A12, SMARCC1, SNRNP70, SNW1, SORBS1, SREBF1, STAT5A, STK11, STON1-GTF2A1L, STUB1, SUN5, SUOX, SUPT4H1, SYNJ1, TBC1D10A, TBC1D20, TBX3, TGFBRAP1, TPM1, TRIOBP, TRMT13, UBE2L6, UHMK1, USP6NL, VANGL2, VCAM1, WDR82, WNT10B, WNT11, XRCC6, ZNF335

Column: NIHMS1554664-supplement-Sup_DataSet_4.xlsx-GO_AD_AB-Unnamed_47
Genes (116): ADCYAP1, ADD3, ADM, AKAP9, AKT1, AMHR2, ANK3, ANKRD27, ANP32E, AP3S2, APOBEC3F, ARFRP1, ARHGEF2, ATF4, ATP10B, AURKA, B4GALT1, BAX, BFAR, BMPR2, BPIFB1, BRAP, CBY1, CD14, CDKN2B, CHEK2, CHMP2B, CHRNB1, CSF2RB, CTR9, CXCR1, DCLK1, DICER1, DNM2, DTX1, EMC2, EPHA8, GADD45A, GCC2, GPER1, HDAC11, HIGD2A, HSP90AB1, IFNGR2, IHH, IRGM, IST1, ITGB1, JAG1, JAK2, KATNB1, KIF21A, LAMTOR4, LEMD3, LRRK1, MAEA, MAP1A, MAP2K1, MAP3K13, METTL4, MFN1, MGMT, MICALL1, MNT, MREG, MRM2, MTMR4, N4BP1, NCF4, NDRG4, NDUFB10, NFYB, NMT1, NOD1, ORC2, P2RX6, PALM, PHACTR4, PICK1, PIKFYVE, PLK3, PPARD, PRKRA, PRSS55, PTAFR, PTCD1, PXDN, RAB14, RBM15, REEP4, RFTN1, RGS2, RNF31, RORA, SCN8A, SDC1, SDHAF4, SF3A2, SMAD4, SMC5, SNX6, STMN2, SULT1C4, TERB1, TP53, TREM2, TRIM14, TRIM72, TRPM2, UBXN11, VAPA, VIRMA, VPS11, VPS35, VPS51, WNT1

Column: NIHMS1554664-supplement-Sup_DataSet_4.xlsx-GO_AD_AB-Unnamed_48
Genes (114): ACOX1, ACSS2, ADH4, ADRA2A, AIMP2, ANK3, ARL1, ARRB2, ASIC5, ATP8B3, BCL2, BLK, BRAF, CACNA1I, CACNG8, CACYBP, CADPS, CAPN3, CASP3, CD14, CD3E, CDK1, CERS4, CHD5, COPG2, CPEB1, CPNE6, DDAH1, DDX17, DRC4, DYNC1H1, EEA1, EPB41L2, EPO, FOXF1, GGT1, GOLT1A, GPHN, GRAP2, GRIA1, HERC1, HOXD3, HSPB1, IL17RE, IL2RB, ITGA1, ITGA6, JAM3, KATNA1, KATNB1, KCNAB1, KIF17, KIF3A, LMCD1, MAP4K4, MBD4, MDM2, METTL3, MYH9, MYOG, NAPA, NDUFB9, NEDD4, NEK6, NOTCH1, NOX4, NR5A1, NRCAM, NSF, P2RX1, PARD6A, PIK3R1, PIN1, PLA2G2D, POLDIP3, PRMT6, PRPF6, PTPRJ, RAB32, RAB6A, RASL12, RELN, RGS2, RNMT, RPS6KB1, RSL1D1, SAP30, SCYL2, SDHC, SEH1L, SERPINE2, SHARPIN, SHLD3, SIRT1, SLC29A1, SNRNP70, SNX8, STK11, SUZ12, TACR3, TEN1, TENM2, TICAM1, TICAM2, TPX2, VPS18, VTI1A, WIPI1, XIRP2, YJU2, YRDC, ZC3H13, ZFAND2B, ZYX

Column: NIHMS1554664-supplement-Sup_DataSet_4.xlsx-GO_AD_AB-Unnamed_49
Genes (112): ACTR10, ADAM10, ADAMTS13, ADD2, ADRA1B, ANKRD1, AP1M1, AP1S3, ARHGAP45, ARID1A, ARRB1, ATP2B1, AVPR1A, BDH2, BICD1, BMF, CACTIN, CCDC69, CCR1, CELF4, CHMP5, CNN3, CTCF, DBT, DLG4, EDNRA, EHD4, EPHX2, ESR1, EXOSC3, EYA1, FERMT1, FUT1, FZD3, GNA13, GRWD1, HIKESHI, HRAS, ITGB2, JAK2, KCNK10, KIF2C, KIF5B, KIF9, KMT2B, KMT2D, KPNA3, LSM14A, LTBR, LYN, MAPKAPK2, METTL8, MLIP, MYB, MYH4, MYO1F, NME6, NPTN, NUP62, OSBPL8, PDCD4, PDCD5, PER1, PIK3R3, PPME1, PRKACA, PRKCE, PRM2, RAB21, RANGAP1, RBFOX2, RHBDD3, RPS6KB1, RTEL1, SAP30L, SERGEF, SHD, SIRT1, SLA2, SLC26A3, SLC34A1, SMAD4, SMPDL3B, SNCA, SOS2, STC2, STK11, STX4, SULT2B1, SURF1, SYK, SYNE1, SYNJ1, TAB1, TCF3, TGFBR2, TGOLN2, TMEM43, TRIM28, TRPM8, UBA7, UCHL5, UVRAG, VAT1, VMA22, VPS26A, VPS28, VPS36, WFIKKN1, WFIKKN2, XPNPEP3, YKT6

Column: NIHMS1554664-supplement-Sup_DataSet_4.xlsx-GO_AD_AB-Unnamed_50
Genes (105): ACLY, ADORA2B, AHSA1, ANGPT2, AP3B1, BCAS2, BIN1, BRAF, CACNA1B, CATSPER2, CAV1, CAV2, CCDC91, CD55, CDC37, CHRNA4, CLEC12B, CLU, CPT1A, DLD, DNMT1, DTX2, DUS2, DYNC1LI1, DYNLL1, EIF3J, EIF4E, EPAS1, EPB41, ERCC3, EYA1, FGF23, GJA1, GOLT1B, HAP1, HEYL, HOOK1, IGF2, IL31RA, IMPDH2, JAK1, JAK2, KIF2C, LIAT1, LRPPRC, MARK2, MBIP, MLANA, MOCS3, NDUFC2, NDUFS6, NFE2, NT5C3A, NTSR1, NUP62, PAWR, PDGFB, PDPR, PHF5A, PLCE1, POU4F1, PPP1R13L, PRKACA, PRL, PRPF31, PTPN22, PTPN23, PTPRC, PTX3, RAB11A, RAB2A, RAB8B, RAMAC, RASL11B, RCC1, RGP1, RIN3, SALL2, SCARB1, SETD6, SGCA, SH3GLB1, SLF1, SMARCE1, SNRNP70, SNTA1, SOD1, SQSTM1, STEAP2, STRA6, TAB1, TCAP, TCF7L2, TMEM79, TNFAIP3, TNNT2, TRAF3, TRDMT1, TRIM32, UBXN2A, USP8, VCPIP1, VPS11, VPS18, ZW10

Column: NIHMS1554664-supplement-Sup_DataSet_4.xlsx-GO_AD_AB-Unnamed_51
Genes (101): AARS2, ABI2, ACE, ACOX2, ADH6, ADRA1D, ALDH3B2, AMBRA1, ANXA11, ARFIP1, ARHGEF7, BAIAP2, BECN1, BIRC5, BRD1, CACNG2, CALR, CASQ2, CAV1, CD36, CEMIP, CFI, CNST, COG2, CX3CR1, CYP19A1, DAZL, DERL3, DLD, DYDC1, DYNLT1, EDEM1, EEF1A2, EIF5, EP300, FKBP8, GATAD2A, GBP2, GIMAP7, GOLGA8A, GOSR2, GSPT1, GSS, HHEX, ITGB5, KDM5A, KIF13A, LEMD3, LHX9, LLPH, LRP4, MAP3K13, MED1, MRPL32, MUTYH, NALCN, NDUFB9, NFE2L2, NOP53, NSF, NSMCE2, PEF1, PIGZ, PIH1D1, PITX2, PLK1, PML, PTGES3L-AARSD1, PTK2B, PTPN14, RAB3A, RANGRF, RAP2A, RFTN1, RGPD4, RPA2, RUVBL2, S100A8, SDHAF4, SFRP1, SMARCB1, SNX6, SPTBN4, STAC3, STX3, SUGP1, SYNJ1, TGFB1, TGFB2, TMC2, TMIGD2, TNNC2, TP63, TRAF4, TRIM35, TTN, UBXN1, WNT5A, XRCC6, ZC3H12A, ZC3HC1

Column: NIHMS1554664-supplement-Sup_DataSet_4.xlsx-GO_AD_AB-Unnamed_52
Genes (98): AMN, AP1G1, AP3S1, APOBEC2, ARHGAP42, BANF1, BUD31, CAV1, CCR2, CDC6, CDKN1C, CLCN7, CLEC4M, CTNNB1, DAO, DCLRE1B, DNAJC2, DYNC1LI2, DYRK2, FAAP20, FASN, FBXL22, FGF9, FUT2, GBP4, GFRA2, GIP, GOSR1, GPAM, GTPBP4, H2AX, H3C13, HACD3, HAUS6, HELB, HJV, HNF4A, IL6, ING2, IQGAP1, JPH2, KRT84, LHCGR, MAPK1, MAPK8IP1, MAPRE1, MBD2, MEFV, MEGF8, MYO18A, NDUFC2, NMU, NOS3, NPL, NRG1, NUDC, NUP50, OPRD1, OXA1L, P2RX2, PAG1, PCSK5, PGA3, PHGDH, PIH1D1, PKD2, PLD1, PLD4, PRRT2, PTGS2, PTK6, RAB38, RASIP1, RB1, RNF111, RPS5, SCN11A, SCRIB, SEPSECS, SETX, SF3A2, SLIT2, SNCA, SNW1, SORL1, SPHK1, STX6, TFG, TGFB1, TGFB2, THY1, TRIM5, TRMT61B, TSG101, TUFM, UBQLN1, UHMK1, VPS13C

Column: NIHMS1554664-supplement-Sup_DataSet_4.xlsx-GO_AD_AB-Unnamed_53
Genes (101): AAAS, ACTL6B, ALG2, ANKRD17, AP1G1, ARCN1, ARHGEF10, ARPC5, AVPR1A, BPTF, CCL21, CCR2, CD2AP, CDC23, CHMP4B, COG1, COMT, CR1, CTDNEP1, CUBN, CXCR4, DLG1, DNAJB6, DNER, DNMT3A, DUS1L, DVL1, EIF2B5, ELP4, FABP3, FRS2, FZD1, GCC2, GCNT1, GLI2, GNAI1, GPM6A, GRB10, GSK3A, HAUS1, HAUS4, HHEX, HIF1A, HM13, HP1BP3, HPN, IL7R, KALRN, KIF1C, MAP2K7, MEN1, MIEF1, MPL, MTPAP, NEIL2, NFKBIA, NIBAN2, NLGN1, NME9, NRP1, OR56A1, OXT, OXTR, PARP9, PIK3CG, PML, PPARGC1A, PRNP, RAB10, RAB17, RAB7A, RBM28, RBP4, RPS19, RXRA, SCN9A, SIN3A, SKI, SLC11A2, SLC1A5, SLC30A10, SLC6A2, SMAD3, SPTBN5, STAC2, STAT1, STK32A, SUCLA2, TAB1, TP53, TRAK1, TRMT1, TRMT5, TRPA1, UBASH3B, UBXN7, UQCRB, URB2, VCAM1, VPS29, VPS39

Column: NIHMS1554664-supplement-Sup_DataSet_4.xlsx-GO_AD_AB-Unnamed_54
Genes (101): ACTB, ANKLE2, AP1G1, AP3M1, ARHGEF18, ASCC1, ATP8B3, CACNA2D4, CALCA, CANX, CARS1, CASP3, CEBPB, CHRM1, CHRM2, CIART, CKS2, COG3, CORO2B, COX6A2, CPNE3, CX3CR1, CYP27B1, DCTN3, DCTN5, DHCR7, DNAH11, DNAI4, DRD5, E2F1, EP300, EPB42, FBL, FKBP14, FOXO3, GAL3ST4, GNRH1, GPR137B, GPS2, H1-0, HCK, HINT1, HNF4A, HPCA, IDH1, IGFBP4, IL21, IL33R, ING1, LIPE, LRRK2, LSM5, MAP3K2, MET, METTL16, MGA, NCALD, NEUROG3, NFKB2, NKX2-1, NOP53, NQO1, NUBP2, OPA1, PALM, PDGFB, PLA2G12A, POT1, PRDM16, PTK2B, PTN, RAB34, RAB35, RAC1, RANGAP1, RNF168, RYR1, SCRIB, SEPTIN4, SMARCD2, SNX6, SRPK1, SRSF5, STK24, STX1A, STXBP4, STXBP6, STYX, TAMM41, TEKT2, TEPSIN, TMEM38B, TNNI1, TP53, TRAF4, UCHL1, VPS33A, WHAMM, XCR1, ZC3HAV1, ZRANB3

Column: NIHMS1554664-supplement-Sup_DataSet_4.xlsx-GO_AD_AB-Unnamed_55
Genes (100): ACAD9, ACOT7, ACSL3, ACTC1, ADCY1, ADIPOQ, ANKRD27, APOBEC3F, APP, ARID5B, ASH1L, ATF1, B2M, BCL10, BLOC1S4, BMPR1B, CACNA1C, CALU, CAV2, CCL19, CCR9, CHD3, CHMP4B, COMMD1, DCTN1, DNAH3, DNM2, DNMT3A, DPYSL2, EGF, FSCN3, GZMB, HARS2, HDAC2, HOMER2, HPCA, HSPB1, IL1B, INSR, JUND, KCNB2, KCNN4, KIF1A, KLHDC3, KLHL22, LAMP3, LATS1, MAP1LC3A, MAP2K7, MGAT4D, MORC3, MRPL27, MTHFS, MYL2, NACA, NCK1, NDUFS2, NPC1, NUP205, OLFM4, PIAS2, PIK3R1, PINK1, PLK3, PNP, POPDC1, PRPF31, PTAFR, RAB3D, RAPGEF2, RBPJ, RGP1, RHEB, RPS6KA5, RUVBL1, S1PR1, SEC24C, SEZ6L, SFTPD, SIRT1, SIRT6, SKIL, SLA2, SNCA, STAU1, STX17, TEPSIN, TET1, THBS1, TIAM1, TRIP6, TUBA1A, TUBD1, UBAP1, UPK3A, VPS33B, WASF1, WNT2, ZC3H14, ZNF277

Column: NIHMS1554664-supplement-Sup_DataSet_4.xlsx-GO_AD_AB-Unnamed_56
Genes (97): ABAT, ABCB6, ABL1, ACIN1, ADAMTS1, ADCYAP1, ADD1, AJUBA, ANXA11, AP3S1, ASB15, C12orf57, CATSPER3, CAV1, CBLL1, CCN1, CCZ1B, CD180, CD34, CDC37L1, CNEP1R1, CSK, DDX19B, DENND3, DHX40, DRD5, DUOX1, EDN1, EGR1, EIF3B, ENOSF1, FGF7, GAK, GFRA1, GINS2, GNB1, HDAC3, HMGN2, HOOK2, HPX, HSP90AA1, HTR2A, IL20RB, IRF1, JADE1, KCNA7, KCNMB3, KIF11, LAMP5, LUZP1, MAP3K19, MAPT, MRPL51, MYH6, MYL3, NDUFS2, NDUFV3, NETO1, OBSL1, OPA1, PEA15, PENK, PICK1, PIGT, PSMA6, PTAFR, PTGR3, PUS7L, RAB8A, RAN, RASD1, RNF125, SCD, SDCBP, SEPTIN5, SHB, SIX4, SMAD3, SMC5, SNX27, SNX4, SPRED1, SPTBN4, SPTBN5, STARD9, SUFU, SUZ12, TBC1D14, TDG, TGFBR1, THG1L, TOP3B, TUBA1C, UBFD1, VPS18, VTI1B, WLS
